Source: Rummagene, which extracts columns of genes from supplementary tables. Genes are given as human symbols even where the study used another organism, and not in the table's order.

Genes (11): ATP13A2, DCTN1, FBXO2, GRN, LRRK2, MAPT, PARK7, PINK1, POLG, PRKN, SNCA
Column: v1.xml-Table_1-Gene

Paper: PMC3930090
